Paper: PMC5313641
Gene lists read by software from the paper's tables and supplementary files (Rummagene). Names were converted to human gene symbols, whatever the organism studied; row order is not kept.

Column: CAM4-6-349-s001.docx-0-ABCG2
Caption: Table S1. Genes analyzed in this study.Table S2. Clinical and laboratory characteristics of AML patients. Table S3. Pearson chi‐square analysis of pairwise gene–gene associations among the 40 genes involved in leukemogenesis. Table S4. Univariate analysis of 40 genes with respect to overall survival in the entire cohort. Table S5. List of genes with positive correlation (P ≤ 0.01) to OS in the entire cohort and their impact on patients with intermediated cytogenetics.Table S6. Cox regression hazard analysis of each gene with age factor on the overall survival in patients with intermediate‐risk cytogenetics. Table S7. Multivariate analysis of overall survival of patients with intermediate‐risk cytogenetics without favorable genotype (N = 37). Figure S1. Detection of FLT3 ITDs by GATK (HaplotypeCaller) and Pindel  Click here for additional data file
Genes (52): CACNA1B CBFB CHD4 C5 CADM2 ANK2 DCLK1 CNTNAP4 ASXL1 COL5A3 ADAM11 DCHS2 BSN CADPS DDR2 CD74 R3HCC1L ADCY5 CSMD1 BMPER DEUP1 DDX11 CSMD3 APOB CRISPLD1 CUEDC1 CEBPA CACNA1E BCOR CECR2 CROCC CLEC18B CBL CCDC186 COL12A1 CALR ARAP2 CELSR3 AKAP13 DDX41 ALPK3 CACNA1G BOD1L1 ATG16L1 CNTN5 CACNA2D3 ATP2B3 CUL1 ABTB1 LIAT1 CMYA5 ATP10B

Column: CAM4-6-349-s001.docx-0-DIS3
Genes (51): DNMT3A EDIL3 DNAH5 ETV6 BRINP3 FAM47A FCGBP GSTK1 TLCD3B GRM3 EPPK1 GRID1 DYNC2H1 DNAH9 HECW1 GRM8 GRIK2 GPR183 DYSF FREM2 EGFR EZH2 DSCAM GBP4 FRYL DNAI1 EPHA10 FKBP8 FLRT2 FLT3 DOCK2 ADGRG4 FLG DRD2 STRIP2 GAS6 DNMT3B GRIK4 DST GATA2 GJB3 SAXO2 GIGYF2 EED GALNT18 FLT1 E2F8 FOXP1 TMEM255B DLC1 RIPOR1

Column: CAM4-6-349-s001.docx-0-HIVEP1
Genes (48): MYC KMT2C IDH1 IKZF4 BICRAL KCNH2 IQCN MROH5 MEGF8 MTA2 MTUS2 ITPR3 KRT19 MAGI2 MAP2 ILDR1 KCNT1 KIT JAK2 HYDIN HNRNPK KDR KCNA4 KCNU1 JAK3 MAP1B MUC5B LRIT1 KANSL1 MED12 IDH2 KSR2 KCNQ2 KDM3B JAK1 KDM6A LNX1 MTMR8 MUC16 KCNK13 KRAS LRBA KRT79 LRP1B HMCN1 KIF2B MEFV LRRC4

Column: CAM4-6-349-s001.docx-0-MYH4
Genes (50): NAV1 PHACTR1 RFC3 PRAMEF2 MYOM3 PRPF8 RAD21 PSME4 PKD1L2 PHIP NRAS RIMS1 SCAF8 PTPRT PKD2L1 MYOC OR13H1 PDCD2L NR2E1 RYR3 PHF6 NLRC4 PTPRN NPM1 PKHD1L1 PCDHA13 NMUR2 RNF213 PPP1R3A PLEKHH1 PLCE1 RUNX1 RYR1 NF1 OR11H12 NTRK3 MYO5B NRXN3 PTCH1 RUNX1T1 PRP4K PCDHB1 P2RY2 PTPN11 NALCN RBBP4 OR8B12 SCARB1 PKHD1 PCDHA6

Column: CAM4-6-349-s001.docx-0-SCML2
Genes (47): SYT15 ZC3H18 SEMA4A ZBTB33 SI TET1 SMG1 TCEAL6 SLC12A3 SMC3 UNC5B SUZ12 VARS2 STC2 TYK2 SYNGAP1 STRN SRSF2 USP9X TRPM3 WT1 SMC1A THRAP3 TET2 SPEG TTBK1 SF3B1 ZNF687 TOP3B U2AF1 SLC39A5 TNC SHROOM2 TUBA3C SPEN STAG2 TP53 VCAN SETBP1 TRA2B SLC38A12 SHC1 SEMA3A XIRP1 WAC SCN1A TCEAL3

Column: CAM4-6-349-s001.docx-2-Gene
Genes (18): KDM3B JAK2 JAK1 DNMT3B ETV6 KRAS GATA2 JAK3 CBFB EED KMT2C EZH2 KDM6A DNMT3A KIT IDH1 ASXL1 IDH2

Column: CAM4-6-349-s001.docx-2-Gene_1
Genes (20): TET1 TRA2B SCML2 MYC RUNX1 PRPF8 ZBTB33 NPM1 NRAS PTPN11 U2AF1 PHF6 WT1 MTA2 SF3B1 SUZ12 SRSF2 TET2 TP53 RBBP4

Column: CAM4-6-349-s001.docx-3-Unnamed_0
Genes (9): DOCK2 C5 TOP3B HYDIN GRIK2 KRT79 NMUR2 MAP2 MYO5B

Column: CAM4-6-349-s001.docx-4-
Genes (8): IDH2 IDH1 DNMT3A WT1 TET2 ASXL1 TP53 RUNX1

Column: CAM4-6-349-s001.docx-5-Unnamed_0
Genes (6): ASXL1 TET2 RUNX1 WT1 DNMT3A TP53
